Gene lists read by software from the paper's tables and supplementary files (Rummagene). Names were converted to human gene symbols, whatever the organism studied; row order is not kept.

Genes (15): SALL4, CD68, MLH1, CD163, CD274, CD4, PMS2, CD8A, FCER2, CTLA4, FOXP3, MSH6, MSH2, CR2, AFP
Column: CAS-117-566-s003.docx-0-Antibody

Paper: PMC12861093
